Paper: PMC9034549
Source: Rummagene, which extracts columns of genes from supplementary tables. Genes are given as human symbols even where the study used another organism, and not in the table's order.

Column: 13046_2022_2344_MOESM1_ESM.xlsx-sheet1-Ensemnl_ids
Caption: by Tsingke Biotechnology Co., Ltd. (Beijing, China), and sequences of siRNAs were shown in **supplementary materials**  Additional file 1
Genes (535): ALDH18A1, RAN, VCL, MDH2, AKR1C1, RARS1, SUB1, SRP72, HSPE1, MDH1, ANXA3, PHB1, CTNNA1, RPS11, CACYBP, RPL21, AP1G1, STAT3, RRM1, PRDX6, HSDL2, IDH3A, SRP14, ACTN1, HSPA5, PSMA6, PSMD7, IPO5, KIF5C, SERPINH1, SND1, RPL18A, RPS13, PDIA6, GOLPH3, G6PD, COPB2, RPL27, EIF2S2, DDX3X, RAP1B, RPL13, VDAC1, RPS2, GLUL, GTPBP4, HADHB, CAPRIN1, FASN, MCM6, LRRC59, AP3B1, CAVIN1, SDHA, PFKP, UQCRC1, KIF2A, PRRC1, FLNA, EPRS1, OPA1, EIF3D, CCT2, MTHFD1, TRIM28, PKM, RPS27A, NACA, RANGAP1, CALR, EIF3A, PSMA7, PHB2, COX4I1, PPIB, ECHS1, WDR1, CAND1, BYSL, NOP58, CCT6A, COPB1, RTCB, SNRNP70, IFI16, LIMA1, DNAJA1, MYO1C, RPL19, RSL1D1, LAMP1, CCT7, EIF2S3, PGK1, AP2M1, RPL29, XRN2, PRPF19, HSPA8, USP14, SEPTIN9, ATP5F1A, MYBBP1A, COPS4, GOT2, ATP5F1B, G3BP1, RPS5, MCM5, AHCY, ILF2, GFM1, HMGB1, TMED9, TMED10, XRCC5, NUP88, ARPC4, CCT4, RPL12, SLC3A2, PFAS, ALDOA, HSD17B10, CCT5, FAM120A, HNRNPA3, ATL3, NPM1, ADSS2, MACROH2A1, P3H1, RPL35, P4HB, PCBP2, DEK, PCBP1, LAP3, TPD52L2, HP1BP3, ACAD9, PDCD4, HNRNPF, RHOA, PDHA1, GAPDH, RAB7A, MAT2A, HSP90AA1, PRPF6, NOP56, CYB5R3, EIF2S1, SRP68, S100A6, PGRMC2, EFTUD2, SFXN1, HNRNPUL2, RTN4, SF3B1, MCM4, RPS3, ITGB1, RPS15A, RPS8, SSRP1, SLC25A3, LRPPRC, RPL3, RPL23, YWHAQ, HK1, PMPCB, EIF3M, ALDH3A2, PES1, PRDX4, DDX23, ANP32B, ATP5PO, RPS7, TNPO1, PTBP1, CTPS1, LMNB1, DHX15, PDIA3, SYNCRIP, SLC7A5, PSMD12, SSB, TMPO, ACADVL, DSTN, PSMD13, CCT8, FEN1, AP2B1, RPL11, COPA, MSN, PRMT1, MCM2, TMEM109, RPS19, POR, ASS1, RPS4X, DDX39A, RPL23A, RPL10A, PSMD5, NOP2, PPP2R1A, PSMB5, APEX1, EEF1G, GLS, RPL30, HSPH1, PDHB, RPS3A, TOMM70, PSMB6, TCP1, EIF4A3, YWHAB, RUVBL2, KPNB1, PSMC3, NUCLEOLIN, CLPX, MCM7, EEF1A1, MRTO4, VPS35, PARP1, FLNB, HNRNPA0, IARS1, TKT, ACSL3, HNRNPU, AP2A1, SEC22B, ANXA5, HNRNPD, EIF2A, CYC1, CPS1, RPS16, UBA2, HSP90B1, EMD, RPL26, ACLY, RALY, DDOST, PDCD6IP, HNRNPA1, CAPN1, RBMX, SRSF7, RPN1, MX1, GTF2I, ELAVL1, RPL32, PSME3, DDX18, CD59, RAB5C, SLC25A5, DPYSL2, PGAM1, RAB14, PSMD11, ASPH, LGALS3BP, PFN1, RPL17, RPS29, UGP2, HSD17B4, VIM, VAT1, SEPTIN6, EHD2, HNRNPA2B1, KPNA1, KRT1, RPL4, RPL13A, CORO1C, TPI1, RPL22, ACTB, SMC2, FKBP8, RPLP0, MRE11, GPI, RPL6, LMNA, H1-2, TAGLN2, CNN2, LARS1, ARF4, CYCS, RPS14, CKAP4, RPL5, DDX47, LDHB, RPL27A, MTREX, COLGALT1, SNRPD3, SHMT2, WARS1, DHX9, TRIM25, HNRNPAB, TALDO1, EZR, PCNA, NONO, RPS27, JUP, HSPD1, PRPS1L1, FARSB, RBM14, SERBP1, GARS1, RPA1, LUC7L2, CTNND1, RPL15, ETFA, DRG1, CCT3, HDAC1, CAP1, PPIA, RPL9, BZW1, EEF2, MTHFD1L, RAB31, HSP90AB1, BZW2, UGDH, SRM, GNL3, RPL7, TARS1, RPS23, MCM3, HSPA4, XPO1, ALDH1A3, FLOT2, SEPTIN2, CISD2, KPNA2, ATAD3A, H1-10, RPL7L1, PGD, PABPC1, PEBP1, CPT1A, GANAB, KRT18, NUP93, ARPC2, FOLR1, RPL14, PSMC5, PHGDH, BSG, ANXA1, RPL10, GNB2, GPS1, RPSA, SSR4, MRPL46, DDX17, H1-5, ARHGDIA, CDK1, CLTC, ABCF3, SRP9, DHX30, UQCRC2, TXNRD1, PC, IMPDH2, CS, GDI2, DDX1, HNRNPUL1, CSRP1, PSAT1, HSPA9, LASP1, HSPB1, AIFM1, PSMC6, CDC5L, NMT1, HLA-A, DDX5, XRCC6, EIF4A1, ATIC, TRIP13, RAB10, RPS6, RPS12, ENO1, BUB3, RPL8, HLA-B, LONP1, TUBA4A, FDPS, CAPZB, TFRC, NME1, VCP, SEC31A, DARS1, CFL1, CSE1L, MARS1, PA2G4, FH, NAPA, HADHA, HMGB2, DDX21, PRDX1, PYCR1, ACTG1, PLOD1, ATP5F1C, EIF3E, RHOC, TUBA1A, NIBAN2, SRSF1, ALDH7A1, PABPN1, MRPL48, SRSF6, TUBB4B, NQO1, NSUN2, HARS1, TOR1AIP1, PDIA4, EIF3L, SNX1, SEC23A, PSMD2, EWSR1, HNRNPH3, EIF3B, RACK1, SERPINB6, HAT1, HNRNPM, EIF3F, RFC4, STIP1, CALD1, PABPC4, HNRNPC, SFPQ, ACAA2, STAT1, CCAR2, FKBP4, SMC3, NPEPPS, RPS20, DNM1L, PSMC1, RPL24, RANBP1, RPS24, PLS3, PPP1CA, AARS1, TUFM, PSMA3, IQGAP1, YWHAZ, DAB2, HMGN2, PSMD3, KARS1, YWHAG, SF3B3, TRAP1, UBA1, QARS1, ERP44, PSMC2, NSDHL, GLUD1, RRP1B, TNPO3, FUS, MATR3, NME2, MYH9, ATP5PB, ANXA2, FSCN1, RPL31, HNRNPK, OXCT1, PAICS, PDLIM7, ACTR2, RPL18, ILF3, KHDRBS1
